Paper: PMC12411760
Gene lists read by software from the paper's tables and supplementary files (Rummagene). Names were converted to human gene symbols, whatever the organism studied; row order is not kept.

Column: uxaf051_suppl_supplementary_materials_1.xlsx-infectious_episode_gene-Gene; uxaf051_suppl_supplementary_materials_1.xlsx-ongoing_IS_treatment_gene-Gene
Genes (111): ADGRE3, B2M, BANK1, BATF, BATF3, BCL2, BST2, C1QB, C3, CCL23, CCL3, CCL4, CCR5, CCR7, CCRL2, CD244, CD274, CD4, CD40, CD44, CD79A, CD79B, CD80, CD83, CDKN1A, CEBPB, CSF1, CSF2, CSF2RB, CX3CR1, CXCL11, CXCL8, CXCL9, CXCR1, FCGR2B, FCRL5, FCRLA, FOXP3, GBP1, GBP5, GZMB, HAVCR2, HLA-DMB, HLA-DPA1, HLA-DPB1, HLA-DRA, ICAM1, IDO1, IFIT2, IFITM1, IFNG, IL1B, IL1RN, IL27, IL2RA, IL9, IRAK2, IRF4, IRF5, IRF7, JAK2, LAG3, LAMP3, LIF, LILRA3, LILRA5, LILRB1, LILRB4, LTA, MME, MX1, NFKB1, NFKB2, NFKBIA, NFKBIZ, PDCD1LG2, PECAM1, PLAAT4, PML, POU2AF1, POU2F2, PPIB, PTX3, RELB, RPL19, SERPING1, SLAMF1, SLAMF7, SOCS1, SOCS3, SPP1, SRC, STAT1, STAT2, TAGAP, TAP1, TAP2, TBP, TCF7, TLR7, TNF, TNFAIP3, TNFAIP6, TNFRSF4, TNFRSF9, TNFSF10, TNFSF13B, TNFSF15, TRAF1, XCL1, ZAP70
